Paper: PMC13566514
Gene lists read by software from the paper's tables and supplementary files (Rummagene). Names were converted to human gene symbols, whatever the organism studied; row order is not kept.

Column: v1.xml-Table_2-Target; v1.xml-Table_3-Target
Genes (12): ADRA2A ALPL CD44 CHAD CTSG DDC FMOD IL1R2 KIT NMU NOS2 TPSAB1
